Paper: PMC6522010 (part 2 of 2)
Gene lists read by software from the paper's tables and supplementary files (Rummagene). Names were converted to human gene symbols, whatever the organism studied; row order is not kept.

Column: pone.0216705.s015.xlsx-SILAC_data_set-Bait_Ensembl_Gene_ID; pone.0216705.s015.xlsx-SILAC_data_set-Bait_Entrez_Gene_Symbol
Caption: its Supporting Information files. The complete SILAC and Y2H data sets are available in **S4**  The protein-protein interactions obtained by SILAC.(XLSX)  Click here for additional data file
Genes (16): ARL13B, CFAP418, DYNLL1, IFT122, IFT20, IFT43, IFT57, IFT80, LCA5, LCA5L, MKLN1, NEK4, NINL, NPHP4, TIMM29, WDR35

Column: pone.0216705.s014.xlsx-CiliaCarta-Ensembl_Gene_ID
Caption: as the “CiliaCarta”, a compendium of ciliary components with an estimated FDR of 7% (**S3 Table**)  The CiliaCarta.Contains the combined lists of the SYSCILIA Gold Standard, Gene Ontology and the validated candidate list.(XLSX)  Click here for additional data file
Genes (926): ABCA4, ABCC4, ABHD2, ABHD6, ABLIM1, ABLIM3, ACTL7A, ACTR1A, ACTR2, ACTR3, ADAMTS16, ADCY10, ADCY3, ADCY5, ADCY6, ADGB, ADGRV1, AGBL2, AGBL4, AGR3, AHI1, AK1, AK2, AK7, AK8, AKAP14, AKAP3, AKAP4, AKAP9, AKT1, ALDH1A1, ALMS1, AMBRA1, ANKMY2, ANKS6, ANO2, ANXA1, AP3M2, APOBEC4, APOO, APP, ARF4, ARFGEF2, ARHGAP35, ARL13B, ARL2BP, ARL3, ARL6, ARMC3, ARR3, ASAP1, ATAT1, ATG14, ATG16L1, ATG3, ATG5, ATG7, ATMIN, ATP2A2, ATP2B4, ATP6V0D1, ATP6V1C1, ATP6V1D, ATP8A2, ATXN10, AURKA, AVIL, B9D1, B9D2, BBIP1, BBOF1, BBS1, BBS10, BBS12, BBS2, BBS4, BBS5, BBS7, BBS9, BEST2, C21orf58, C2CD3, C6orf118, C7orf57, CABCOCO1, CABS1, CABYR, CACNA1F, CALCR, CALML4, CAPS, CAPSL, CARS1, CASK, CATSPER1, CATSPER2, CATSPER3, CATSPER4, CATSPERB, CATSPERD, CATSPERE, CATSPERG, CATSPERZ, CAV1, CBY1, CC2D2A, CCDC13, CCDC146, CCDC17, CCDC170, CCDC172, CCDC181, CCDC183, CCDC191, CCDC28B, CCDC33, CCDC40, CCDC63, CCDC74A, CCDC74B, CCDC78, CCDC81, CCDC88A, CCNO, CCP110, CCR6, CCSAP, CCT2, CCT3, CCT8, CDC14A, CDC14B, CDH23, CDHR1, CDHR3, CDK1, CDK20, CDK5RAP2, CELSR3, CENPF, CEP104, CEP120, CEP126, CEP131, CEP135, CEP152, CEP162, CEP164, CEP19, CEP192, CEP20, CEP250, CEP290, CEP295NL, CEP41, CEP43, CEP57, CEP63, CEP70, CEP72, CEP76, CEP78, CEP83, CEP89, CEP97, CERKL, CETN1, CETN2, CETN3, CFAP100, CFAP126, CFAP157, CFAP161, CFAP20, CFAP210, CFAP221, CFAP251, CFAP263, CFAP276, CFAP298, CFAP299, CFAP300, CFAP36, CFAP410, CFAP418, CFAP43, CFAP45, CFAP46, CFAP52, CFAP53, CFAP54, CFAP58, CFAP61, CFAP65, CFAP69, CFAP70, CFAP73, CFAP74, CFAP77, CFAP90, CFAP91, CFAP95, CIB2, CIBAR1, CIBAR2, CILK1, CIMAP1A, CIMAP3, CIMIP1, CIMIP6, CKAP5, CLASP1, CLBA1, CLDN2, CLTB, CLTC, CLXN, CNGA1, CNGA2, CNGA3, CNGA4, CNGB1, CNGB3, CNOT10, CNTRL, COPS8, COQ10A, CPAP, CPLANE1, CPLANE2, CRB3, CROCC, CSNK1A1, CSNK1D, CSNK1E, CSNK1G1, CSNK2B, CST11, CSTPP1, CTNNB1, CYB5D1, CYFIP2, CYLD, CYRIB, CYS1, DAAM1, DAW1, DCDC2, DCTN1, DCTN2, DCTN3, DDAH1, DDX6, DEFB1, DHRS3, DISC1, DLD, DLG5, DMD, DNAAF1, DNAAF11, DNAAF19, DNAAF2, DNAAF3, DNAAF4, DNAAF5, DNAAF6, DNAAF8, DNAH1, DNAH10, DNAH11, DNAH12, DNAH14, DNAH17, DNAH2, DNAH3, DNAH5, DNAH6, DNAH7, DNAH8, DNAH9, DNAI1, DNAI2, DNAI3, DNAI4, DNAI7, DNAJA1, DNAJA4, DNAJB13, DNAL1, DNAL4, DNALI1, DNHD1, DNM2, DPCD, DPYSL2, DRC1, DRC10, DRC11, DRC2, DRC3, DRC4, DRC7, DRC8, DRC9, DRD1, DRD2, DRD5, DSTN, DVL1, DYDC1, DYDC2, DYNC1H1, DYNC1I2, DYNC2H1, DYNC2I1, DYNC2I2, DYNC2LI1, DYNLL1, DYNLRB1, DYNLRB2, DYNLT1, DYNLT2B, DYNLT4, DZANK1, DZIP1, DZIP1L, E2F4, EEF1A1, EFCAB12, EFCAB7, EFHC1, EFHC2, EFTUD2, EHD1, EHD3, EIPR1, ELMOD2, ELMOD3, EML1, ENAH, ENKD1, ENKUR, ENPP5, EPS15, ERICH3, ERICH5, EVC, EVC2, EVI5L, EXOC3, EXOC4, EXOC5, EXOC6, EXOC6B, EZR, FAIM, FAM161A, FAM216B, FAM229B, FAM81B, FANK1, FBF1, FBXO15, FLCN, FLNA, FNBP1L, FOCAD, FOXJ1, FSCB, FUZ, GABARAP, GALNT11, GALR3, GFY, GLI1, GLI2, GLI3, GLIS2, GMNC, GNA11, GNAQ, GNAS, GNAT1, GNAT2, GNAT3, GNB1, GNB5, GNGT1, GORAB, GPI, GPR157, GPR161, GPR83, GRK1, GRK2, GRK4, GRK7, GRXCR1, GSK3B, GSN, GSTA1, GSTA2, GSTM3, GUCA1A, GUCA1B, GUCA1C, GUCA2B, GUCY2D, GUCY2F, HAP1, HAUS1, HAUS2, HAUS3, HAUS4, HAUS5, HAUS6, HAUS7, HAUS8, HAVCR1, HDAC6, HHIP, HIF1A, HIPK1, HK1, HMGB2, HNF1A, HOATZ, HSP90AA1, HSP90AB1, HSP90B1, HSPA1L, HSPA4L, HSPA8, HSPBP1, HTR6, HTT, HUWE1, HYAL3, HYDIN, HYLS1, IFT122, IFT140, IFT172, IFT20, IFT22, IFT25, IFT27, IFT38, IFT43, IFT46, IFT52, IFT54, IFT56, IFT57, IFT70A, IFT70B, IFT74, IFT80, IFT81, IFT88, IFTAP, IGBP1, INHA, INPP5E, INTU, INVS, IPO5, IQCB1, IQCE, IQCH, IQCK, IQUB, JADE1, JHY, KATNAL1, KATNAL2, KCNJ16, KCNRG, KCTD17, KIAA0586, KIAA0753, KIF17, KIF19, KIF24, KIF27, KIF2A, KIF3A, KIF3B, KIF3C, KIF5A, KIF5B, KIF5C, KIF7, KIF9, KIFAP3, KLC3, KNCN, LAMA5, LCA5, LDHC, LRBA, LRGUK, LRP2BP, LRRC23, LRRC34, LRRC43, LRRC46, LRRC49, LRRC73, LYZL4, LZTFL1, MACIR, MAGI2, MAK, MAL, MAP1A, MAP1B, MAP1LC3B, MAP4, MAP6, MAP9, MAPRE1, MAPRE3, MARK4, MCHR1, MCIDAS, MDH1B, MERTK, MKKS, MKS1, MLF1, MNS1, MOK, MORN2, MORN3, MORN5, MROH2B, MYB, MYG1, MYH10, MYO15A, MYO5A, MYO5B, MYO7A, MYOC, MYRIP, NAPEPLD, NAXE, NBEA, NDE1, NEDD1, NEK1, NEK11, NEK2, NEK4, NEK8, NEURL1, NGFR, NHERF1, NIN, NINL, NME5, NME7, NME8, NOTCH1, NOTO, NPHP1, NPHP3, NPHP4, NPY2R, NT5C3A, NTPCR, NUBP1, NUBP2, NUDC, NUDCD3, NUP214, NUP35, NUP37, NUP62, NUP93, OCRL, ODAD1, ODAD2, ODAD3, ODF1, ODF2, OFD1, ONECUT1, ONECUT2, OPN1LW, OPN1MW, OPN1SW, OPN3, OPN4, OPN5, ORC1, OSBPL6, OSCP1, OXCT2, PABPC1L, PACRG, PAFAH1B1, PARD3, PARD6A, PCARE, PCDH15, PCDHB15, PCM1, PCNT, PDC, PDE1C, PDE4C, PDE6A, PDE6B, PDE6D, PDE6G, PDZD7, PEX6, PFKM, PFN2, PGAM4, PGK2, PHC1, PHLPP2, PHTF1, PIBF1, PIERCE1, PIGS, PIH1D2, PIK3C3, PIK3R4, PIN1, PKD1, PKD1L1, PKD2, PKD2L1, PKHD1, PKHD1L1, PKIG, PKM, PLA2G3, PLCB4, PLEKHB1, PLK1, PLK4, POC1A, POC1B, POMK, POR, PPEF2, PPID, PPP1R7, PPP2CB, PPP2R1A, PPP5C, PRCD, PRKACA, PRKACB, PRKACG, PRKAR1A, PRKAR1B, PRKAR2A, PRKAR2B, PROM1, PROM2, PRPH2, PSEN1, PSEN2, PSMC2, PSMC5, PTCH1, PTCHD3, PTGS1, PTPDC1, PTPN23, PTPRK, RAB10, RAB11A, RAB11FIP3, RAB15, RAB17, RAB23, RAB27A, RAB28, RAB36, RAB3IP, RAB8A, RABGAP1L, RABL2A, RABL2B, RALGAPA1, RAN, RANBP1, RAPGEF2, RBKS, RFX2, RFX3, RFX4, RGS22, RGS9, RGS9BP, RHO, RIBC1, RIBC2, RILP, RILPL1, RILPL2, RIPOR2, RNF38, RO60, ROM1, ROPN1B, ROPN1L, RP1, RP2, RPGR, RPGRIP1, RPGRIP1L, RRAD, RRH, RSPH1, RSPH10B, RSPH10B2, RSPH14, RSPH3, RSPH4A, RSPH9, RTTN, RUVBL1, RUVBL2, SAG, SASS6, SAXO1, SAXO2, SAXO6, SCCPDH, SCLT1, SCNN1A, SDCCAG8, SEC61A2, SEC63, SEPTIN12, SEPTIN2, SEPTIN4, SEPTIN6, SEPTIN7, SEPTIN9, SF3A1, SF3B2, SFI1, SHANK2, SHH, SHROOM3, SKP1, SLC22A4, SLC25A31, SLC26A3, SLC26A6, SLC27A2, SLC47A2, SLC9B1, SLC9B2, SLC9C1, SLIRP, SMO, SNAP25, SNAP29, SNTN, SNX10, SORD, SPA17, SPAG1, SPAG16, SPAG17, SPAG4, SPAG6, SPATA17, SPATA4, SPATA6, SPATA7, SPEF1, SPEF2, SPMIP6, SPTAN1, SPTBN5, SQSTM1, SRGAP3, SSNA1, SSX2IP, STIL, STK33, STK36, STK38L, STOML3, STRC, STX3, SUFU, SYNE1, SYNE2, TACR1, TACR2, TACR3, TAPT1, TAS2R4, TAS2R43, TAS2R46, TBC1D30, TBC1D32, TBCC, TCEA2, TCHP, TCP11, TCTN1, TCTN2, TCTN3, TEKT1, TEKT2, TEKT3, TEKT4, TEKT5, TEX26, TEX9, TMEM107, TMEM138, TMEM141, TMEM17, TMEM216, TMEM218, TMEM231, TMEM232, TMEM237, TMEM67, TMEM80, TNPO1, TOGARAM1, TOGARAM2, TOPORS, TP53BP1, TPGS1, TPPP2, TPPP3, TRAPPC10, TRAPPC3, TRAPPC9, TRIM32, TRIM59, TRIP11, TRPV4, TSGA10, TSNAXIP1, TSPEAR, TSSK1B, TTBK2, TTC12, TTC21A, TTC21B, TTC29, TTC8, TTK, TTLL1, TTLL11, TTLL3, TTLL4, TTLL5, TTLL6, TTLL7, TTLL8, TTLL9, TUB, TUBA1A, TUBA1B, TUBA1C, TUBA3D, TUBA4A, TUBB, TUBB2A, TUBB2B, TUBB4A, TUBB4B, TUBE1, TUBG1, TUBGCP2, TUBGCP3, TUBGCP4, TUBGCP6, TULP1, TULP2, TULP3, TULP4, TXNDC8, UBE2B, UBXN10, ULK3, ULK4, UMOD, UNC119B, USH1C, USH1G, USH2A, VANGL2, VDAC3, VHL, VPS35, VWA3B, WDPCP, WDR19, WDR35, WDR47, WDR5, WDR5B, WHRN, WRAP53, WRAP73, WWTR1, XPNPEP3, YWHAE, YWHAG, YWHAQ, ZBBX, ZMYND10, ZMYND12, ZNF423, ZNF474, ZSCAN18

Column: pone.0216705.s014.xlsx-CiliaCarta-Associated_Gene_Name
Genes (923): ABCA4, ABCC4, ABHD2, ABHD6, ABLIM1, ABLIM3, ACTL7A, ACTR1A, ACTR2, ACTR3, ADAMTS16, ADCY10, ADCY3, ADCY5, ADCY6, ADGB, ADGRV1, AGBL2, AGBL4, AGR3, AHI1, AK1, AK2, AK7, AK8, AKAP14, AKAP3, AKAP4, AKAP9, AKT1, ALDH1A1, ALMS1, AMBRA1, ANKMY2, ANKS6, ANO2, ANXA1, AP3M2, APOBEC4, APOO, APP, ARF4, ARFGEF2, ARHGAP35, ARL13B, ARL2BP, ARL3, ARL6, ARMC3, ARR3, ASAP1, ATAT1, ATG14, ATG16L1, ATG3, ATG5, ATG7, ATMIN, ATP2A2, ATP2B4, ATP6V0D1, ATP6V1C1, ATP6V1D, ATP8A2, ATXN10, AURKA, AVIL, B9D1, B9D2, BBIP1, BBOF1, BBS1, BBS10, BBS12, BBS2, BBS4, BBS5, BBS7, BBS9, BEST2, C21orf58, C2CD3, C6orf118, C7orf57, CABCOCO1, CABS1, CABYR, CACNA1F, CALCR, CALML4, CAPS, CAPSL, CARS1, CASK, CATSPER1, CATSPER2, CATSPER3, CATSPER4, CATSPERB, CATSPERD, CATSPERE, CATSPERG, CATSPERZ, CAV1, CBY1, CC2D2A, CCDC13, CCDC146, CCDC17, CCDC170, CCDC172, CCDC181, CCDC183, CCDC191, CCDC28B, CCDC33, CCDC39, CCDC40, CCDC63, CCDC74A, CCDC74B, CCDC78, CCDC81, CCDC88A, CCNO, CCP110, CCR6, CCSAP, CCT2, CCT3, CCT8, CDC14A, CDC14B, CDH23, CDHR1, CDHR3, CDK1, CDK20, CDK5RAP2, CELSR3, CENPF, CEP104, CEP120, CEP126, CEP135, CEP152, CEP162, CEP164, CEP19, CEP192, CEP20, CEP250, CEP290, CEP41, CEP43, CEP57, CEP63, CEP70, CEP72, CEP76, CEP78, CEP83, CEP89, CEP97, CERKL, CETN1, CETN2, CETN3, CFAP100, CFAP126, CFAP157, CFAP161, CFAP20, CFAP206, CFAP210, CFAP221, CFAP251, CFAP263, CFAP276, CFAP298, CFAP299, CFAP300, CFAP36, CFAP410, CFAP418, CFAP43, CFAP45, CFAP46, CFAP52, CFAP53, CFAP54, CFAP58, CFAP61, CFAP65, CFAP69, CFAP70, CFAP73, CFAP74, CFAP77, CFAP90, CFAP91, CFAP95, CIB2, CIBAR1, CIBAR2, CILK1, CIMAP1A, CIMAP3, CIMIP1, CIMIP6, CKAP5, CLASP1, CLBA1, CLDN2, CLTB, CLTC, CLXN, CNGA1, CNGA2, CNGA3, CNGA4, CNGB1, CNGB3, CNOT10, CNTRL, COPS8, COQ10A, CPAP, CPLANE1, CPLANE2, CRB3, CROCC, CSNK1A1, CSNK1D, CSNK1E, CSNK1G1, CSNK2B, CST11, CSTPP1, CTNNB1, CYB5D1, CYFIP2, CYLD, CYRIB, CYS1, DAAM1, DAW1, DCDC2, DCTN1, DCTN2, DCTN3, DDAH1, DDX6, DEFB1, DHRS3, DISC1, DLD, DLG5, DMD, DNAAF1, DNAAF11, DNAAF19, DNAAF2, DNAAF3, DNAAF4, DNAAF5, DNAAF6, DNAAF8, DNAH1, DNAH10, DNAH11, DNAH12, DNAH14, DNAH17, DNAH2, DNAH3, DNAH5, DNAH6, DNAH7, DNAH8, DNAH9, DNAI1, DNAI2, DNAI3, DNAI4, DNAI7, DNAJA1, DNAJA4, DNAJB13, DNAL1, DNAL4, DNALI1, DNHD1, DNM2, DPCD, DPYSL2, DRC1, DRC10, DRC11, DRC2, DRC3, DRC4, DRC7, DRC8, DRC9, DRD1, DRD2, DRD5, DSTN, DVL1, DYDC1, DYDC2, DYNC1H1, DYNC1I2, DYNC2H1, DYNC2I1, DYNC2I2, DYNC2LI1, DYNLL1, DYNLRB1, DYNLRB2, DYNLT1, DYNLT2B, DYNLT4, DZANK1, DZIP1, DZIP1L, E2F4, EEF1A1, EFCAB12, EFCAB7, EFHC1, EFHC2, EFTUD2, EHD1, EHD3, EIPR1, ELMOD2, ELMOD3, EML1, ENAH, ENKD1, ENKUR, ENPP5, EPS15, ERICH3, ERICH5, EVC, EVC2, EVI5L, EXOC3, EXOC4, EXOC5, EXOC6, EXOC6B, EZR, FAIM, FAM161A, FAM216B, FAM229B, FAM81B, FANK1, FBF1, FBXO15, FLCN, FLNA, FNBP1L, FOCAD, FOXJ1, FSCB, FUZ, GABARAP, GALNT11, GALR3, GLI1, GLI2, GLI3, GLIS2, GMNC, GNA11, GNAQ, GNAS, GNAT1, GNAT2, GNAT3, GNB1, GNB5, GNGT1, GORAB, GPI, GPR157, GPR161, GPR83, GRK1, GRK2, GRK4, GRK7, GRXCR1, GSK3B, GSN, GSTA1, GSTA2, GSTM3, GUCA1A, GUCA1B, GUCA1C, GUCA2B, GUCY2D, GUCY2F, HAP1, HAUS1, HAUS2, HAUS3, HAUS4, HAUS5, HAUS6, HAUS7, HAUS8, HAVCR1, HDAC6, HHIP, HIF1A, HIPK1, HK1, HMGB2, HNF1A, HNF1B, HOATZ, HSP90AA1, HSP90AB1, HSP90B1, HSPA1L, HSPA4L, HSPA8, HSPBP1, HTR6, HTT, HUWE1, HYAL3, HYDIN, HYLS1, IFT122, IFT140, IFT172, IFT20, IFT22, IFT25, IFT27, IFT38, IFT43, IFT46, IFT52, IFT54, IFT56, IFT57, IFT70A, IFT74, IFT80, IFT81, IFT88, IFTAP, IGBP1, INHA, INPP5E, INTU, INVS, IPO5, IQCB1, IQCE, IQCH, IQCK, IQUB, JADE1, JHY, KATNAL1, KATNAL2, KCNJ16, KCNRG, KCTD17, KIAA0586, KIAA0753, KIF17, KIF19, KIF24, KIF27, KIF2A, KIF3A, KIF3B, KIF3C, KIF5A, KIF5B, KIF5C, KIF7, KIF9, KIFAP3, KLC3, KNCN, LAMA5, LCA5, LDHC, LRBA, LRGUK, LRP2BP, LRRC23, LRRC34, LRRC43, LRRC46, LRRC49, LRRC73, LYZL4, LZTFL1, MACIR, MAGI2, MAK, MAL, MAP1A, MAP1B, MAP1LC3B, MAP4, MAP6, MAP9, MAPRE1, MAPRE3, MARK4, MCHR1, MCIDAS, MDH1B, MERTK, MKKS, MKS1, MLF1, MNS1, MOK, MORN2, MORN3, MORN5, MROH2B, MYB, MYG1, MYH10, MYO15A, MYO5A, MYO5B, MYO7A, MYOC, MYRIP, NAPEPLD, NAXE, NBEA, NDE1, NEDD1, NEK1, NEK11, NEK2, NEK4, NEK8, NEURL1, NGFR, NHERF1, NIN, NINL, NME5, NME7, NME8, NOTCH1, NOTO, NPHP1, NPHP3, NPHP4, NPY2R, NT5C3A, NTPCR, NUBP1, NUBP2, NUDC, NUDCD3, NUP214, NUP35, NUP37, NUP62, NUP93, OCRL, ODAD1, ODAD2, ODAD3, ODF1, ODF2, OFD1, ONECUT1, ONECUT2, OPN1LW, OPN1MW, OPN1SW, OPN3, OPN4, OPN5, ORC1, OSBPL6, OSCP1, OXCT2, PABPC1L, PACRG, PAFAH1B1, PARD3, PARD6A, PCARE, PCDH15, PCDHB15, PCM1, PCNT, PDC, PDE1C, PDE4C, PDE6A, PDE6B, PDE6D, PDE6G, PDZD7, PEX6, PFKM, PFN2, PGAM4, PGK2, PHC1, PHLPP2, PHTF1, PIBF1, PIERCE1, PIGS, PIH1D2, PIK3C3, PIK3R4, PIN1, PKD1, PKD1L1, PKD2, PKD2L1, PKHD1, PKHD1L1, PKIG, PKM, PLA2G3, PLCB4, PLEKHB1, PLK1, PLK4, POC1A, POC1B, POMK, POR, PPEF2, PPID, PPP1R7, PPP2CB, PPP2R1A, PPP5C, PRCD, PRKACA, PRKACB, PRKACG, PRKAR1A, PRKAR1B, PRKAR2A, PRKAR2B, PROM1, PROM2, PRPH2, PSEN1, PSEN2, PSMC2, PSMC5, PTCH1, PTCHD3, PTGS1, PTPDC1, PTPN23, PTPRK, RAB10, RAB11A, RAB11FIP3, RAB15, RAB17, RAB23, RAB27A, RAB28, RAB36, RAB3IP, RAB8A, RABGAP1L, RABL2A, RABL2B, RALGAPA1, RAN, RANBP1, RAPGEF2, RBKS, RFX2, RFX3, RFX4, RGS22, RGS9, RGS9BP, RHO, RIBC1, RIBC2, RILP, RILPL1, RILPL2, RIPOR2, RNF38, RO60, ROM1, ROPN1B, ROPN1L, RP1, RP2, RPGR, RPGRIP1, RPGRIP1L, RRAD, RRH, RSPH1, RSPH10B, RSPH10B2, RSPH14, RSPH3, RSPH4A, RSPH9, RTTN, RUVBL1, RUVBL2, SAG, SASS6, SAXO1, SAXO2, SAXO6, SCCPDH, SCLT1, SCNN1A, SDCCAG8, SEC61A2, SEC63, SF3A1, SF3B2, SFI1, SHANK2, SHH, SHROOM3, SKP1, SLC22A4, SLC25A31, SLC26A3, SLC26A6, SLC27A2, SLC47A2, SLC9B1, SLC9B2, SLC9C1, SLIRP, SMO, SNAP25, SNAP29, SNTN, SNX10, SORD, SPA17, SPAG1, SPAG16, SPAG17, SPAG4, SPAG6, SPATA17, SPATA4, SPATA6, SPATA7, SPEF1, SPEF2, SPMIP6, SPTAN1, SPTBN5, SQSTM1, SRGAP3, SSNA1, SSTR3, SSX2IP, STIL, STK33, STK36, STK38L, STOML3, STRC, STX3, SUFU, SYNE1, SYNE2, TACR1, TACR2, TACR3, TAPT1, TAS2R4, TAS2R43, TAS2R46, TBC1D30, TBC1D32, TBC1D7, TBCC, TCEA2, TCHP, TCP11, TCTN1, TCTN2, TCTN3, TEKT1, TEKT2, TEKT3, TEKT4, TEKT5, TEX26, TEX9, TMEM107, TMEM138, TMEM141, TMEM17, TMEM216, TMEM218, TMEM231, TMEM232, TMEM237, TMEM67, TMEM80, TNPO1, TOGARAM1, TOGARAM2, TOPORS, TP53BP1, TPGS1, TPPP2, TPPP3, TRAPPC10, TRAPPC3, TRAPPC9, TRIM32, TRIM59, TRIP11, TRPV4, TSGA10, TSNAXIP1, TSPEAR, TSSK1B, TTBK2, TTC12, TTC21A, TTC21B, TTC29, TTC8, TTK, TTLL1, TTLL11, TTLL3, TTLL4, TTLL5, TTLL6, TTLL7, TTLL8, TTLL9, TUB, TUBA1A, TUBA1B, TUBA1C, TUBA3D, TUBA4A, TUBB, TUBB2A, TUBB2B, TUBB3, TUBB4A, TUBB4B, TUBE1, TUBG1, TUBGCP2, TUBGCP3, TUBGCP4, TUBGCP5, TUBGCP6, TULP1, TULP2, TULP3, TULP4, TXNDC8, UBE2B, UBXN10, ULK3, ULK4, UMOD, UNC119B, USH1C, USH1G, USH2A, VANGL2, VDAC3, VHL, VPS35, VWA3B, WDPCP, WDR19, WDR35, WDR47, WDR5, WDR5B, WHRN, WRAP53, WRAP73, WWTR1, XPNPEP3, YWHAE, YWHAG, YWHAQ, ZBBX, ZMYND10, ZMYND12, ZNF423, ZNF474, ZSCAN18
